Paper: PMC13650563
Gene lists read by software from the paper's tables and supplementary files (Rummagene). Names were converted to human gene symbols, whatever the organism studied; row order is not kept.

Column: v1.xml-TABLE_1-Downstream_targets
Genes (23): TLR2, RAB5A, IGF1R, G6PD, CHAC1, FOXO1, TIRAP, TACC3, MAP3K8, PER1, PAQR4, HNRNPDL, SPP1, CD274, CEMIP, JAK2, RIGI, WIF1, PKMYT1, CSNK2A1, ABCA1, ITPA, TIAM1
